Gene lists read by software from the paper's tables and supplementary files (Rummagene). Names were converted to human gene symbols, whatever the organism studied; row order is not kept.

Genes (50): SOX11 HMGN2 LGR5 XPOT ID1 TXNIP HERPUD1 LUM H4C15 H4C14 TUBA1A NRAS PSAT1 EEF1A2 OGA CRABP2 TUBB4B STC2 SLC7A5 HSPA5 ARL6IP1 POPDC2 ADAM12 TUBA1B GPR50 VGF CHGB SLC3A2 SCARB2 SAMD11 TMSB10 HMOX1 TRIB3 SHOX2 CLMP VEGFA DCN DLK1 H1-0 DCX SLC38A2 PDIA6 DOK4 SERPINF1 PHLDA1 APLP2 ENPP2 C7 H3-3B RGS16
Column: 7945884.f3.pdf-0-ENSG00000008196
Caption: Table S3: information for the RNA-seq of dBET57 in this study  Click here for additional data file

Genes (55): DDR2 SCHIP1 IL13RA2 DDC CFL1 C1orf21 HMGN1 SLC7A1 TCF12 SERPINH1 BACE1 HDGF CALR RHOB DUSP6 CIRBP SPTAN1 TRIL PDE10A SLC38A1 TBX2 RAPGEF4 RCN1 RRM2 PCOLCE FAR2 FAM107B SHROOM3 STMN3 EMILIN1 TMEM119 EML5 MTHFD2 HYOU1 SLC7A11 TSC22D3 SLC6A9 PLEKHA6 EML6 NPY DPT FLNA EFR3B PHGDH PROX1 MYH9 EGR1 ARHGEF2 GARS1 NT5E CBFB H3C15 GPRIN1 EIF4EBP2 HSP90B1
Column: 7945884.f3.pdf-1-ENSG00000113721
Caption: Table S3: information for the RNA-seq of dBET57 in this study  Click here for additional data file

Genes (53): PLXNA4 NFATC4 LURAP1L FARP2 H1-10 COLEC11 H2BC21 S100A4 NCAPD3 H2AX CD44 PCDH18 HSPA9 BZW1 BASP1 GATA3 WARS1 KIF26A MCF2L DUSP26 ANK2 ABCA12 L1CAM STMN1 SEL1L PIEZO2 ZBTB7B GPT2 EIF4B ASS1 ZMYND8 H3C14 CYGB THSD7A NQO1 ELMO1 GDF15 RPL21 BGN AARS1 TCAF1 ITGA1 GAB2 MANF RIMS3 HMGB3 ID2 RPL13A CAPN2 SPART S100A6 ACTB COL3A1
Column: 7945884.f3.pdf-2-ENSG00000168209
Caption: Table S3: information for the RNA-seq of dBET57 in this study  Click here for additional data file

Genes (54): PCDH18 NFATC4 HSPA9 S100A4 CD44 GAB2 RPL21 PLXNA4 GDF15 MANF CYGB FARP2 MT-ND5 ASS1 BZW1 ANK2 CAPN2 ACTB WARS1 DUSP26 GPT2 LURAP1L MCF2L AARS1 NQO1 ZMYND8 GATA3 SEL1L H1-10 COLEC11 RIMS3 ITGA1 BGN COL3A1 H3C14 NCAPD3 L1CAM ELMO1 ABCA12 THSD7A HMGB3 STMN1 ID2 S100A6 RPL13A H2AX KIF26A PIEZO2 TCAF1 ZBTB7B EIF4B H2BC21 BASP1 SPART
Column: 7945884.f3.pdf-2-DDIT4
Caption: Table S3: information for the RNA-seq of dBET57 in this study  Click here for additional data file

Genes (54): PLXNA3 PSPH PDLIM5 MTSS2 TLE5 TRIB1 KNL1 NCOA7 PYCR1 RASEF CACNG4 LARS1 TRIB2 SRGAP2 CERK ATF4 SLC39A14 ANLN BCAT1 FLRT3 PDE11A ST3GAL6 CCDC136 SPRY4 TOP2A PTPRE TLX2 DPP7 CHN1 CALM1 LIMA1 SMC4 HAND2 RGS2 SHC1 MARS1 KCTD16 DYNLL2 LONP1 NASP LRP1 ID3 MTHFD1L MTPN TSPAN18 CDK6 FKBP5 SESN3 CELF2 ACADVL HSP90AA1 DDIT3 ZNF704 NPY2R
Column: 7945884.f3.pdf-3-ENSG00000184232
Caption: Table S3: information for the RNA-seq of dBET57 in this study  Click here for additional data file

Genes (56): MTSS2 PDLIM5 ZNF704 RGS2 ID3 MARS1 DPP7 PSPH TLX2 KNL1 SPRY4 RPS9 LARS1 CACNG4 TRIB2 SLC39A14 PLXNA3 FLRT3 LONP1 ST3GAL6 MTHFD1L TRIB1 HSP90AA1 MTPN FKBP5 BCAT1 CDK6 DYNLL2 ACADVL SMC4 ATF4 TLE5 CELF2 KCTD16 TSPAN18 CCDC136 SHC1 NCOA7 SESN3 CERK NPY2R SRGAP2 CHN1 MT-ND4 ANLN LRP1 PDE11A HAND2 TOP2A PYCR1 PTPRE LIMA1 DDIT3 NASP CALM1 RASEF
Column: 7945884.f3.pdf-3-OAF
Caption: Table S3: information for the RNA-seq of dBET57 in this study  Click here for additional data file

Genes (49): ABLIM1 C12orf57 APOLD1 HMGB2 TH FREM1 HTT ABCD2 ARRDC4 PLCXD3 IGF2 EID1 ODC1 MAP7 CCPG1 DEPTOR CHRM3 BMPR1B CEBPB ADAMTS19 KCTD15 CEBPG NUPR1 MKI67 LAMP5 NCAM2 HMGA1 PTTG1 CYB561 FBLIM1 BUB1 RTL8C B3GALT5 SCN3B KAT6B TEAD1 SLC6A15 INPP5J SLC1A5 GRPEL2 IRF6 CCDC71L PCYOX1L PTPRR ERO1B SHMT2 FRMD3 TMOD1 YPEL2
Column: 7945884.f3.pdf-4-ENSG00000143153
Caption: Table S3: information for the RNA-seq of dBET57 in this study  Click here for additional data file

Genes (56): ASPM KCNT2 KIF11 GINS4 TOM1L1 DDX3Y PRKACB CABLES1 CARS1 NHS TARS1 FKBP9 ANK3 ANKRD11 KIAA1549 AKNA PPP2R1B UNC5C ZNF219 DNAJC3 VLDLR LTAP1 SLC5A3 TACC3 VCAN ZBED3 TCF4 DCXR ALCAM IGFBP3 DUSP4 COL4A1 NPTXR INTS6 SLC4A2 ARHGAP31 RIMS4 MFAP2 ADGRA2 CENPU CENPE OGFRL1 PRSS12 TUBB6 IRAK1 ZMYM2 SCD DKK1 PI15 INSYN1 PAG1 LARP1 IARS1 SLC25A6 UTP25 ADM2
Column: 7945884.f3.pdf-5-ENSG00000197746
Caption: Table S3: information for the RNA-seq of dBET57 in this study  Click here for additional data file

Genes (52): RALY KLC1 TGFBI PDIA4 CDKAL1 H2AZ2 EEF1G RAPGEF3 INA RUNX1T1 KPNA2 VASH1 NCAPG RPS4Y1 HMMR NACA DNAJB9 FEV PIK3R1 BMF PNRC2 CACNA2D2 IFRD1 CLSPN TANC2 SLC48A1 CCND1 RSL1D1 TBC1D4 ANXA2 NUSAP1 MYL6 PEA15 DGCR2 MYCN UBE4A CPNE7 RACK1 EDEM1 GRIK3 PTPRN CALM2 PID1 LIX1 TYRP1 HYCC1 ADAMTS4 CDH2 PPP1R15B TP53INP1 TMEM51 CARHSP1
Column: 7945884.f3.pdf-6-ENSG00000184445
Caption: Table S3: information for the RNA-seq of dBET57 in this study  Click here for additional data file

Genes (55): PLCG1 SH3YL1 EGLN3 CLK1 INPP5F ZWINT RD3 HS6ST2 CHODL TUBB2A ADCYAP1R1 BDNF DDX21 NHSL2 BLTP3A DYNLT1 GAS2L3 NELL1 MYT1L MPST CREBBP SETD7 H2BC5 RAB29 TMEM100 SNX18 EPRS1 NCR3LG1 PPP1R16B ZCCHC24 ODF2 PSMD2 ATAD2 ATP10D QPRT ARHGEF28 NAGA VANGL2 TMEM39A PEG10 H2AC11 CDK1 TKT NPTX2 SCG2 FBXO32 NCAPG2 NSD1 FRY POLG DKK2 CHD3 LRRN3 UFC1 PTGER3
Column: 7945884.f3.pdf-7-ENSG00000137726
Caption: Table S3: information for the RNA-seq of dBET57 in this study  Click here for additional data file

Genes (54): TRPM3 ARAP3 DNAJB11 TBX3 ITM2B SLC1A4 KIF20B CBFA2T2 CDON FBXO8 SPOCK1 SDF2L1 MRC2 HNRNPA1 SBF1 SRC ZKSCAN1 INHBE RPL3 TAF7 TBCD SLF2 ASF1B SGPP2 ZBTB38 SKI PDIA3 SVIL SEMA3C ADCY6 AKAP12 RPS7 C14orf132 PLCB4 MDM4 TUG1 HGF SPTBN2 PKP2 YWHAZ FKBP4 FNBP1 SNX19 JPH4 DCAF7 SLC7A2 PRKACA MACROH2A2 RSL24D1 KCTD12 RAB33A CIT STAT3 SLC38A11
Column: 7945884.f3.pdf-8-ENSG00000100814
Caption: Table S3: information for the RNA-seq of dBET57 in this study  Click here for additional data file

Genes (50): ZNF770 CAPZA1 EIF2S3 C6orf89 GLO1 LRBA PICALM NRCAM TUBB3 CDCA2 LIN28B DACH1 CAMK2N1 P3H2 MSI2 S100A10 MDN1 KLF13 ECPAS CCDC14 TRIM8 BRSK2 EIF2S2 BEGAIN B4GALNT4 TPM3 KCTD13 EGFR H2AC6 SGO2 PTPRF ERAP1 FAM78B YWHAQ UGDH ITGB1 RPS19 DBH LOC124904411 HOOK1 RAPGEF2 PAQR4 PDIA2 CAPN5 NCBP2 NOB1 SEZ6L SPARCL1 CKAP5 NAMPT
Column: 7945884.f3.pdf-9-ENSG00000168546
Caption: Table S3: information for the RNA-seq of dBET57 in this study  Click here for additional data file

Genes (54): ARHGAP23 CALM3 SYNM EXTL3 TLCD3B TTF2 TSHZ3 UTRN NCAM1 PLCD4 ZNF358 SZRD1 GAL RPL27A RGMB GPAA1 NES COL5A1 SARS1 XPO1 ADGRL1 DTX3 PAM GPR155 CGREF1 REV3L HAX1 CKS2 NFYA TBC1D16 WARS2 ULK1 CANX STRA6 GNAI2 HS6ST1 TSHZ2 SCN3A SREBF1 PTBP3 KCNK3 JADE2 CKAP2L AASS CNTFR MTA1 VPS39 LRRC8D NUCKS1 FSTL1 PRR16 RHOQ RASL10B ATP2A2
Column: 7945884.f3.pdf-10-ENSG00000166206
Caption: Table S3: information for the RNA-seq of dBET57 in this study  Click here for additional data file

Genes (52): LRRC7 DDIAS LRRC20 TRIM36 DQX1 TMSB15A IGF1R PTPRB EEF1A1 UBE2J1 SLC33A1 ANKRD52 ATXN2L ETV1 LYN PCNA ICA1 NRP2 DGKB SSBP3 ACTR2 FBXL19 ATXN1 GALNT14 FNBP1L SPRY2 RAB3IL1 PRRT4 LAMA4 GPATCH2L TRIM67 NCOA6 REPIN1 STXBP5 JMY TPD52 HSPA1A B4GALT5 PPP2R2B SINHCAF DDN PPA1 PDE3A POLR2L PKN1 POGLUT1 PLPPR5 NOC2L RNF44 CNTN1 SOCS2 INPP4A
Column: 7945884.f3.pdf-11-ENSG00000164970
Caption: Table S3: information for the RNA-seq of dBET57 in this study  Click here for additional data file

Genes (54): LIFR PPP1R3B DBNDD1 SEPTIN6 RIPOR3 MARCKSL1 RNF150 ALDH1L2 SEC14L1 SPARC TSPYL2 VAV2 TMED7 POLR3D PKHD1 CNKSR3 TBL1XR1 SCN2A GLRX MXI1 NLRP1 RNPS1 PIN1 PPDPF EIF2AK3 SRSF5 RPS11 AOPEP UNC5B CFLAR MAP1A EIF2A IL17RD ZCCHC8 PCSK1 SEC24D PARP14 SV2C HSPA1B RBM14 SLC27A6 ADAMTS9 CFAP97 CDKN2C ZNF605 PSKH1 HSPB7 FNDC3A EML4 USP24 SLC30A9 COLGALT1 PIK3R3 TUSC3
Column: 7945884.f3.pdf-12-ENSG00000244405
Caption: Table S3: information for the RNA-seq of dBET57 in this study  Click here for additional data file

Genes (53): TENM3 POLR1D CHD2 GSTP1 ITM2C USF2 JPT1 LTBP1 UBA1 ATE1 ZNF146 MEGF9 SMTN VPS26B ATCAY DRGX MAST4 SH3TC1 SPTSSB BBS1 DLGAP5 PNMA1 TPM4 SLTM DKK3 FGF14 FKBP10 CC2D2A USB1 C21orf91 CEP68 DFFA SGK1 CORIN DOCK11 ZRANB2 KCNH2 YPEL1 PRXL2A GRIK2 TIMM8B MAGI3 COA7 OAZ1 HAUS3 P2RY11 CUL4A SPRY1 VSTM4 GLYR1 EPHA2 MAZ ZC3H11A
Column: 7945884.f3.pdf-13-ENSG00000184588
Caption: Table S3: information for the RNA-seq of dBET57 in this study  Click here for additional data file

Genes (57): ITPR2 RPSA MIA2 ARHGAP22 ISLR2 ARPC5 TENM4 SETDB1 EEF1B2 SLC35F2 DLC1 VSNL1 SYNJ2 NFE2L1 ATF1 TMBIM6 ECSIT SORT1 ERCC5 MICAL3 TRAPPC4 PPEF1 CTSC SERPINB6 COPS8 SUSD5 ALDH1A3 TMEM87B EPHA7 EPB41L5 ZNF618 DPYSL4 JAM3 FAM163A SDC1 HJURP TMEM108 MTDH YY1 RIOK1 AGAP1 ENDOD1 PCDHAC1 CCNA2 KCNG1 SEC24A CDKN3 FAM89A GPI INTS1 NEBL FBL BIRC5 TP53INP2 HMBOX1 RPL18A TMEM204
Column: 7945884.f3.pdf-14-ENSG00000166181
Caption: Table S3: information for the RNA-seq of dBET57 in this study  Click here for additional data file

Genes (54): CEP55 SYNPO FKBP3 ORAI2 AP3B2 RPL23A GRIA4 ZFY MRAP2 ACAP3 SLITRK6 TCEA1 RHOC ZSWIM8 RLIG1 SMIM14 NARS1 ANXA6 MYLIP NAP1L3 ENY2 ACBD5 LPAR1 PPP1R9A C1QTNF1 TPT1 SASH1 ZNF792 APEX1 PTPN1 STX16 PSMD1 RNF141 TSPAN11 ADNP SCG3 BARD1 TAGLN2 PRELID3B VCL ATP5MG P2RX5 F12 ARHGAP6 MAFB POLE SCOC P2RY6 ACTR1A BCL2 GULP1 ATP5PD RBMX LMNB1
Column: 7945884.f3.pdf-15-ENSG00000069667
Caption: Table S3: information for the RNA-seq of dBET57 in this study  Click here for additional data file

Genes (55): ZCCHC3 EDEM3 STMN2 ASPNAT RAC3 CAMKV CYRIB RPS14 ELAVL4 CCNE2 BIRC6 FBLL1 MAP2 CENPI FAM234A AGPS NCAPD2 NR1D2 RPL14 ARHGDIG ERLIN2 CFL2 HSPA12A SF3B2 ZNF33A STARD4 RNF217 HINT3 TRIM59 DYNLL1 FMN1 CRCP GLCE GDF11 CDK2AP1 JMJD1C STMP1 TTN TSPYL4 VIP SQSTM1 SOX12 KIF4A CIZ1 LAMB1 WSB1 MRPS6 AKR1C3 PDS5A AAGAB MIMS2 CHST8 CA10 CAMK1D NRGN
Column: 7945884.f3.pdf-16-ENSG00000137040
Caption: Table S3: information for the RNA-seq of dBET57 in this study  Click here for additional data file

Genes (52): FKBP1A TTL NBEA RNASEH2C ABCD3 SIK2 PHYHIPL POLR2A RARG NDUFC2 CPLX3 RAMP1 ZMAT2 DHFR RNF26 PPARGC1A SCPEP1 CD24 SLC39A6 SLC29A1 PDP1 P3H4 WDR43 ETV6 PALLD BEX2 BID YPEL5 IQGAP1 GCH1 CHST1 HNRNPAB WDR91 PRRT2 PAPSS1 CMBL MEX3A CNTNAP4 GALC SYVN1 PLXDC2 NDST1 PRMT1 STEAP3 PPRC1 PIK3AP1 KDM6B BPNT2 PLIN2 FGFR2 DCTN3 PLBD2
Column: 7945884.f3.pdf-17-ENSG00000183856
Caption: Table S3: information for the RNA-seq of dBET57 in this study  Click here for additional data file

Genes (56): CA11 MAPK8IP3 SRD5A1 RBM25 SYT7 STARD10 VSTM2A FAM241A AGRN CYB5R3 TMEM268 RFC5 MSI1 PLAT DDX5 PXDNL HERC1 TAOK2 CCDC80 NOP53 CSRNP2 SMAD6 NXF1 RAP1B ORC6 SH3PXD2B NR1D1 RDX DHRS2 NSMAF RPS16 TGIF2 SREK1 DNAJC12 TICRR MAD2L1 NIN H2BC18 ABCC4 SRSF8 TP53I11 DCTN5 ITM2A KIF23 AQP3 YWHAH STAT1 FOXO3 KCNQ5 ATN1 KDM4C RPS6KA6 TET3 ZBTB37 CCNB2 SLCO4A1
Column: 7945884.f3.pdf-18-ENSG00000162783
Caption: Table S3: information for the RNA-seq of dBET57 in this study  Click here for additional data file

Genes (57): KDM4C STARD10 AGRN NOP53 RAP1B CCNB2 ABCC4 YWHAH MAD2L1 TGIF2 RDX SRD5A1 TAOK2 CCDC80 TP53I11 TMEM268 H2BC18 SMAD6 NR1D1 TICRR SREK1 CSRNP2 NXF1 KCNQ5 RBM25 AQP3 PXDNL RFC5 CA11 PLAT HERC1 FOXO3 ORC6 TET3 NSMAF DNAJC12 CYB5R3 STAT1 SRSF8 RPS6KA6 SYNGAP1 SH3PXD2B SYT7 FAM241A ATN1 DHRS2 DCTN5 NIN MAPK8IP3 MSI1 ZBTB37 ITM2A KIF23 DDX5 RPS16 VSTM2A SLCO4A1
Column: 7945884.f3.pdf-18-IER5
Caption: Table S3: information for the RNA-seq of dBET57 in this study  Click here for additional data file

Genes (54): PAXBP1 PDGFD FADS2 WDHD1 GTF2IRD1 ANKRD6 COL4A2 AGTR1 DCLK1 CDK2 TUBA1C PFKM IFI16 GPX4 SIRAL1 CDKN1B GNAI3 NABP2 SIX4 LRP11 E2F7 TAX1BP3 H1-2 MTOR G6PD NYAP1 SMAD3 NLE1 PTPRG ZBTB2 STOX2 FAR1 ASXL1 DNAJB1 IGFBP5 ZFP36L2 CCT3 GSTA4 UIMC1 DBNL MAFG PHACTR1 TMEM175 CPNE1 FGFR1 TRAM1 KANK2 TACC2 PRICKLE1 ZBTB21 SLC16A1 HSP90AB1 DHX40 CDKN2D
Column: 7945884.f3.pdf-19-ENSG00000171617
Caption: Table S3: information for the RNA-seq of dBET57 in this study  Click here for additional data file

Genes (54): SESTD1 NUFIP2 KLHL24 RECQL4 HDLBP APMAP UBE2T FEZ1 FBLN1 FAM111B CBLB NOP9 NDUFV1 FHL2 ANKRD50 CEP57L1 ACAD10 PDZD2 PACSIN3 RANGAP1 MFSD12 PHF19 NFIC SPRYD3 GUK1 ZFP69B RPL29 PXDN NFE2L2 DDX39A RGS3 CRACD LYRM7 DPY19L1 USH2A CHD9 ST7 ZNF528 EEF2 LGMN DLG4 H6PD ESCO2 ABHD2 KMT2D FAM184A HMGCL PWWP2B APBA2 MBD6 AP3M2 UBE2S APP CPPED1
Column: 7945884.f3.pdf-20-ENSG00000128422
Caption: Table S3: information for the RNA-seq of dBET57 in this study  Click here for additional data file

Genes (56): MIB1 JADE1 DYNC2H1 CKB POPDC1 TRIM16 SRRM4 FOXO4 TUB ALAD CNNM1 KIF3B JMJD6 SLIT3 COL6A6 CSNK2A1 KIAA0513 PLEKHA7 NIPA1 PYGB WASHC2C LNPK ANKRD44 VEGFC SKA2 ARG2 ATF5 GET1 RAB3B PKD1 SYNGR1 CAMK4 RIMBP2 CSRP2 DIAPH1 ZNF37A NRBP2 FOXK1 TTYH3 PTCHD1 TDRKH GAS7 KDM4A BNC2 KIF1B ST3GAL1 WIPF1 KLHL9 ZNF385A CHTF18 CBY1 SATB1 ZNF804A UBE2E1 OSBPL3 DNAH2
Column: 7945884.f3.pdf-21-ENSG00000128268; 7945884.f3.pdf-21-MGAT3
Caption: Table S3: information for the RNA-seq of dBET57 in this study  Click here for additional data file

Genes (52): XRCC2 SLC71A2 KDM5D DEAF1 SLC12A4 PTGR1 CHAC1 KLHL12 CTNNBIP1 PRCD RPL4 MAML3 PTPRO RPL41 OS9 SYNGAP1 MMP24 CLCC1 ZNF581 PPP2R2C ECT2 RECQL RPL30 TGFBR1 VPS25 TMEM50B TSPAN17 ADAM10 INO80D DNASE1 AP1B1 IDH2 ANO4 TRIM66 DAND5 CNBP ABCG1 CEP164 MAN2C1 CHTF8 OAT UBE2V2 MBTD1 ROBO2 PLXNA2 TSPAN7 CADPS GRN ALDH7A1 BEST1 RTF1 MCM6
Column: 7945884.f3.pdf-22-ENSG00000065457
Caption: Table S3: information for the RNA-seq of dBET57 in this study  Click here for additional data file

Genes (56): H2AC25 RGS5 NEMP1 MSANTD3 PPP6R3 COL22A1 GLIPR2 IGFBP2 EGFLAM ANAPC5 TK1 SUGP2 CASKIN1 STAMBPL1 GREB1 LPCAT2 RRM2B UBLCP1 DOC2B INO80 AGGF1 BCL2L13 EEIG2 COX8A ATP6AP2 CAPN1 LONRF2 NFKBIA GPR161 PPARA JAK1 DGKI HOXD9 FGFR3 SKP1 BTG1 DPYSL5 RRM1 NUP153 IPO5 SYT4 TUBGCP6 CNPY3 IFT80 GALNT1 SMAD5 ZHX2 MPND FUT9 CRMP1 AJUBA ABCA3 CEP290 MAFF EXOC7 SORL1
Column: 7945884.f3.pdf-23-ENSG00000080822
Caption: Table S3: information for the RNA-seq of dBET57 in this study  Click here for additional data file

Genes (57): WDR27 MSN AHCYL1 DHFR2 VPS54 ABCB8 TBC1D9B SESN2 MFGE8 CHCHD7 SPEG KCTD7 ADGRG6 RAB27B CLGN SACK1D ATXN7L3B RRP7A CBS RAB15 RUSF1 CD55 SYNE1 BOC RCOR3 LRRC2 CEP295 CD59 MGLL ZGRF1 TRIM9 DIPK1B PCNT CDCA7 SKIL HEBP2 RASL11B ZIC2 CLCN3 FAM120AOS ARNT2 PNMA2 TUBG1 KIF15 LGALS3BP EIF1AY PSMA4 NFKBIB IGFBP7 ZNF532 TIMM44 BBLN PPT1 CREBRF CYCS DMD KLF15
Column: 7945884.f3.pdf-24-ENSG00000182667
Caption: Table S3: information for the RNA-seq of dBET57 in this study  Click here for additional data file

Genes (53): PDE2A ALK ISOC2 RUMY2 SLCO3A1 SAMHD1 ZNF559 LARP6 CSE1L IQCN ANP32E CAP1 SLC43A3 CAPN6 KIDINS220 PTPRS BHLHE40 LATS1 FHIP1B CNTN4 NQO2 LAMP2 CRELD1 VPS51 TOX CHST15 CC2D1A ACSL1 HK2 SNED1 CLIP4 PEAK1 HELZ2 PRCC CDC7 NOP14 RMI1 FOXN3 STOM VWA5B2 NFAT5 EZH2 APOBEC3C TEX15 VGLL4 CTSD CLK4 TLN2 SEPHS1 CDH24 SEPTIN10 ZNF737 ZNF468
Column: 7945884.f3.pdf-25-ENSG00000257167
Caption: Table S3: information for the RNA-seq of dBET57 in this study  Click here for additional data file

Genes (52): ELAPOR2 KHDC4 MAPK3 CHST11 GFPT1 PRDM1 OPRD1 DNMT3A DCP2 GUCY1A1 RPN1 HSPB1 BAZ2B CECR2 CDK2AP2 ARHGAP5 PHOX2A FAM149B1 ADD1 PLPP3 LRATD2 RAD50 KIF2C SDCBP BIRC2 MFN1 BUB1B MAML2 RBM39 UBE2H OBSL1 HAT1 ARFGEF3 ZNF740 HS6ST3 N4BP2 RBM12 TUBB2B EXD2 SETD2 NRDE2 KCNT1 MAP3K1 SUMF2 SCN9A GDI1 CRISPLD1 CRELD2 HMG20B CYB5R1 PXMP4 FKBP8
Column: 7945884.f3.pdf-26-ENSG00000099725
Caption: Table S3: information for the RNA-seq of dBET57 in this study  Click here for additional data file

Genes (53): NR4A1 SCARF2 LNPEP KDM5B FN3KRP MAPK8 GTF2H1 CNTRL TXLNG SP4 L3MBTL4 KMT5B GCDH BCAS2 NLGN4Y SYT11 LINGO1 MACROH2A1 POGZ ULBP1 UBE3B SLX4 ERI2 EPHX1 TP53 MAPK1 GALNT6 CA12 KATNBL1 RBBP7 LTBP3 SOX5 MCRIP1 MAP1LC3B HID1 ABCA2 CPEB2 SMARCAD1 ACTA2 CD151 RPS27A SUPT16H PLA2G15 SIKE1 COASY HNRNPUL2 ADGRA3 ZYG11B LEPROTL1 PLCL1 PIR ARHGDIA AIP
Column: 7945884.f3.pdf-27-ENSG00000124120
Caption: Table S3: information for the RNA-seq of dBET57 in this study  Click here for additional data file

Genes (55): GREM1 RANBP17 NXPE3 EPC2 SOS1 MLLT10 CACNA1C CERS6 AP2A2 AGAP2 MTO1 ARID2 SETD5 GOPC SEC63 PIP4K2A ADGRL3 REEP2 ERF PLEKHB2 RECK EPC1 FAM3C GBF1 CDCA8 SORBS2 CDCA3 ATP2B2 GFRA1 POPDC3 IL6ST SLC36A1 TOM1L2 TMEM50A PLCXD1 MSH6 CCDC74B INTS8 AP2B1 XK KLF6 NCKAP5 AMOTL1 ARHGEF17 USP34 KIF5B GLE1 YWHAG UBE3C FEN1 MAD2L2 ZFP90 ICMT HABP4 MOB1B
Column: 7945884.f3.pdf-28-ENSG00000113369
Caption: Table S3: information for the RNA-seq of dBET57 in this study  Click here for additional data file

Genes (52): TRIM46 UQCRQ SMIM3 NME4 DEPDC1B BUB3 LYSMD3 RGS12 ACTG1 TMEM245 PLXNB2 CCDC106 JAG2 NADSYN1 GLG1 TTC12 SLC25A39 SLC7A14 C5orf15 FBXO25 UBQLN4 ZNF480 SIAH2 NDUFA2 CDCA4 ALKBH8 ERP29 RUMY4 DLG1 NUCB2 SLC18A1 FGL1 SSR3 WDR47 CCDC3 TMEM14B WBP1 SNX16 ZFTA INSM2 ABL2 ARF3 TMT1A PRKRA PIMREG ARSB TRERF1 ZNF266 ECE2 LRRK1 FNIP2 MYRIP
Column: 7945884.f3.pdf-29-ENSG00000162989
Caption: Table S3: information for the RNA-seq of dBET57 in this study  Click here for additional data file

Genes (54): SPOCK2 ERCC6L ACSS1 TTC14 MTA3 ACAD8 FBXO41 SCRT2 RUMY3 DHX29 EIF3E RGS13 GTF2I PABIR2 KLHL5 MXD3 NKTR NPM1 DNASE2 ARSD RNF187 AGBL5 SYTL4 SLC35F3 SACS CSDE1 SETD1A ETFRF1 RAD54L JTB PRKAG2 NEK9 USP11 EIF4EBP1 VPS35L TMEFF1 UBAP2 CDC42BPB DLG2 MCM4 ATP11A ENO3 HOXD8 TDRD3 IDH3B RAD21 CDC42EP3 CARNS1 SRP9 PRRG1 ZEB2 PRNP TTI1 DUSP3
Column: 7945884.f3.pdf-30-ENSG00000182749
Caption: Table S3: information for the RNA-seq of dBET57 in this study  Click here for additional data file

Genes (53): FGFRL1 BMP7 ZNF681 ARFGAP1 PHF20L1 DARS2 MYL6B HSDL2 FBXO3 NBPF9 KCNMA1 CCDC86 MAPT ZBED6 STARD7 GOLPH3L NUDCD3 SOCS7 TYMS CDH11 NFIB UXS1 KDM1B EBF1 SLC19A1 ENO2 CCS COX7A2 BICD1 GPN3 PSIP1 STC1 CENPF CDK5RAP3 PDPK1 RUMY1 MELK TMEM41B BTF3 TTK KCNK10 PAIP2B GPX7 CDC42BPA EFNB2 CTTN GNE COTL1 RP2 WDCP BMS1 AKAP1 SCN5A
Column: 7945884.f3.pdf-31-ENSG00000154188
Caption: Table S3: information for the RNA-seq of dBET57 in this study  Click here for additional data file

Genes (52): WDR74 ZFYVE9 GADD45A PCSK7 CCSAP NOP2 PDLIM7 CASC3 BIN1 MAOA PPIL2 EIF3L KIAA0319L TRIM28 CPT2 MCM10 GPAM WNK2 BRD4 TIMM13 PIF1 ADAM22 ZNF566 CYBC1 ZC4H2 ATM KANSL1 RAD54B N4BP2L2 EXO1 ANKFY1 ZNF33B EME1 FTH1 POLR2C CETN2 RAB11FIP2 WASF3 PDE4D BAALC EIF1AX MTUS1 ABCC9 OST4 PRKAG1 BIVM-ERCC5 UBE2Q1 SCARA3 GDAP1L1 GSS CENPN DVL1
Column: 7945884.f3.pdf-32-ENSG00000064199
Caption: Table S3: information for the RNA-seq of dBET57 in this study  Click here for additional data file

Genes (53): DIDO1 DST PCDHB16 PHF20 TGOLN2 KCMF1 DENND6A ESYT1 CHAF1B UBE2C PEAR1 PPFIA3 CDHR3 CDC25B ECI2 PCYOX1 SPRING1 TFEB NRP1 TXNRD1 DNAJC7 BPTF TMEM131L TBC1D20 WAC DYNC1I2 C11orf24 PALD1 TMOD2 UBE2Z SUN2 NECTIN2 SMC1A PHACTR2 PRPS1 MAP4K4 CITED2 FAM163B MYH15 CDC42 OPN3 MRE11 JRKL TSPO TTC21B PSRC1 CNNM4 GTF2E1 DEDD2 FSD1 ASH1L SHISA3 CD81
Column: 7945884.f3.pdf-33-ENSG00000135835
Caption: Table S3: information for the RNA-seq of dBET57 in this study  Click here for additional data file

Genes (54): PBK MTMR4 TFG RAB23 PRDM2 MARCKS KIZ ARFGAP2 ENTPD5 ATP13A3 TGFB1 PKIA PLEC LAMTOR1 SH3KBP1 SV2A ZNF706 ATP11B HUNK FAM124A CCT8 GVQW3 H2BC8 GNAO1 CPSF3 MED12 CDH4 KLF10 PRR36 SEMA4F ZC3H8 LIN7A ATG4B RPL34 TAOK3 CDCA5 CBX4 ARPC1A MSX2 KAT6A ZFP62 KLF2 RPL19 LMF2 RHEB CDC25C FIBIN LMNB2 CENPA FABP5 SNN CTBP2 KDELR2 AMFR
Column: 7945884.f3.pdf-34-ENSG00000082781
Caption: Table S3: information for the RNA-seq of dBET57 in this study  Click here for additional data file

Genes (52): GANAB SRCAP MSL2 VPS26A ACTL6A PRRC2A MRAS PSPC1 DGKQ ENTREP3 GFM2 NME1 ATIC COMT PRP4K TACC1 MAPKBP1 INSYN2B OGDH IRS1 COCH SAR1A CAMLG CEP152 ASIC1 CD46 TMEM181 HNRNPUL1 SURF4 FOXP1 MXRA7 SAMD4A SEMA3A UAP1L1 FAM91A1 PLAGL2 TPP2 KLF9 LUC7L FARP1 AKAP13 PGPEP1 WDR45 C18orf54 SACK1G TNFRSF21 ANKS6 GPR22 GTPBP1 RIMS2 DBN1 UBE2I
Column: 7945884.f3.pdf-35-ENSG00000104427
Caption: Table S3: information for the RNA-seq of dBET57 in this study  Click here for additional data file

Genes (53): TOP1MT SARM1 NACAD SERTAD4 ZNF783 GOLGA4 ARL2BP ATP9A PXMP2 ZNF160 SNX5 LBR DNM2 BBS10 TGFBRAP1 SEPTIN3 SEPTIN2 VPS29 IL11RA NT5C3B DYM MTMR9 IP6K2 ZCCHC17 WSCD2 PYGO1 GAS6 NAGK DDI2 DCAF16 TRAP1 PCF11 GABRA4 ZNF384 SLBP ABI2 S100A11 HP1BP3 SHOC2 KYAT3 PTMA SLC7A6 PER1 NME2 DBF4 NRSN1 ACBD3 CDS2 ZC3H7A ZFYVE1 RCOR1 NABP1 FCGR1A
Column: 7945884.f3.pdf-36-ENSG00000137094
Caption: Table S3: information for the RNA-seq of dBET57 in this study  Click here for additional data file

Genes (51): TNS3 MRPS35 CDC73 YARS1 PPP1R15A SRGAP2B ANP32B RNFT1 SGIP1 CEP85 GRIK5 PEF1 PPIB PHKA1 TCF3 KIFC1 SRSF3 DCLK2 CDKN1A RRP15 PIP5K1C SMS CCDC91 NUP93 HOXC6 ZNF644 GPRIN3 IGFBP4 ARMH4 DOP1B ZNF195 PMM1 SULF2 SPIN4 CGGBP1 MBOAT2 LOC102724560 PIM3 H2AJ CTNNB1 CIP2A KLF7 GAREM2 ANK1 ZNF496 MVB12B ELOVL5 TRIP13 ZNF467 PHF23 PROS1
Column: 7945884.f3.pdf-37-ENSG00000136237
Caption: Table S3: information for the RNA-seq of dBET57 in this study  Click here for additional data file

Genes (50): CDC42EP1 STRIP1 DCTN1 SP1 NCOA1 CHD1L PIN4 TMCC3 TP53BP2 DGCR6L SHLD2 PPFIBP2 SSTR1 ADH5 SKIC8 TSPOAP1 GNPNAT1 ZMYM1 KIF18A ZFP91 RBM10 NCAPH2 AKR1A1 AURKB AKT2 TLE4 C11orf98 POLA2 ZNF462 RRAGA MAP3K3 MYO9B MIDN RBM26 SPDL1 GSE1 RTL5 PPP1CB HNRNPDL SHD ASXL2 TLE2 PSME1 MREG POC1B-GALNT4 SNX33 SH3BP2 LUZP1 PRSS3 TM2D2
Column: 7945884.f3.pdf-38-ENSG00000198258
Caption: Table S3: information for the RNA-seq of dBET57 in this study  Click here for additional data file

Genes (51): PDK2 EXOC1 ZNF738 BAP1 FAM135A ZBED1 HSD17B11 STIM2 WDFY2 GRIK4 LAS1L PRDX5 MYBL2 EIF3A LCLAT1 TPRKB PRKAR2B PTGES3 CLSTN3 SOAT1 ARMC6 KIT UCP2 HMGN3 SLC12A7 BTF3L4 TRAF3IP2 DDAH1 FUT1 PPP2CB MTFMT TAF12 STRN KCTD10 MOXD1 RRAGD RTN1 GATA6 LSM14B PSMD10 CENPH PC PYGL MSL1 RASSF3 PSMB1 FBP1 ENG STT3A SRSF2 AMMECR1
Column: 7945884.f3.pdf-39-ENSG00000278129
Caption: Table S3: information for the RNA-seq of dBET57 in this study  Click here for additional data file

Genes (49): TEAD3 PAQR8 KMT2A IL4R SEMA6C EPM2AIP1 LRP10 ROBO1 GTF2H3 ZNF347 PWWP3A GRIN1 C5orf22 MMP14 DAD1 GTF2A2 ZNF32 STIMATE-MUSTN1 SETBP1 PARK7 COL1A1 NDUFA7 GLCCI1 EMC1 C9orf72 MTCH1 WNK1 CNN2 PHLPP2 SESN1 AGPAT4 PCNX3 DCAF5 NOTCH2 B2M MFSD2A TAB2 UBR3 AP2A1 POP5 RPF2 OSBPL8 NSUN4 SIAE TNIK MAT2A GPCPD1 RNF19A AEN
Column: 7945884.f3.pdf-40-ENSG00000147459
Caption: Table S3: information for the RNA-seq of dBET57 in this study  Click here for additional data file

Genes (54): ANXA7 TRAFD1 MYLK HSPA2 CNOT12 GXYLT1 TXN IGF2R PIK3R4 SLC66A3 TRPA1 LRRTM1 FANCI SLC26A11 SUPT7L CNTNAP5 CEP192 PRR11 COL6A3 EI24 PRKAR1B LRRC57 UPF2 ZNF445 CRY2 CMC2 PYGO2 KDELR1 STX3 CRYBG3 TUFT1 CDHR1 LMO3 AASDH ADPGK PRDX3 KCNAB1 DNMT3B VAMP3 DRAM1 NCAPH LSM4 DTL CEP97 CTTNBP2NL SMPD1 UBXN8 FRZB USP9X PLGRKT ACOT2 NIPSNAP1 RPA3 RPL22L1
Column: 7945884.f3.pdf-41-ENSG00000166261
Caption: Table S3: information for the RNA-seq of dBET57 in this study  Click here for additional data file

Genes (52): SLC25A23 ABCB1 SKP2 MED13 DHCR7 ATOX1 HPF1 PIGX PSMC1 KMT2E PSMC2 HNRNPH1 NECTIN1 NDUFAF3 PSMB4 CALD1 RAB3GAP2 RPL24 TIMCC ZNF28 ANAPC11 AKT1S1 ZNF397 CEP131 VEGFB LYSMD4 PRPF3 JAZF1 BTN3A2 COL6A1 MATCAP1 SLC30A1 POLD3 ABR HSPA6 ADAMTS1 INIP NEK1 TDRP MARCHF9 AP3S2 PRADC1 SLC4A3 MYBL1 INTS3 CCNI DYRK1B NUP107 RFTN1 SAPCD2 SERP1 TOB2
Column: 7945884.f3.pdf-42-ENSG00000198763
Caption: Table S3: information for the RNA-seq of dBET57 in this study  Click here for additional data file

Genes (52): TRIM24 RIOX2 BRWD3 RPRD1A PSEN1 PDE6D NDC80 SFXN4 TRAF5 SOD1 ZNF449 SPTSSA TMEM45A TNFRSF12A ARHGAP19 PDXDC1 BCAR3 RPL17 RPS19BP1 FRAS1 ZNF135 CLASP2 MAGI1 MDM2 TPX2 NPTN FAIM2 DLGAP1 TPMT RANBP1 CORO1A YWHAE COG4 AGK RPL26L1 HS3ST2 SLC18B1 HNRNPA2B1 STOML1 IVD ARID1B ZNF579 KCNJ2 HPCAL4 DMXL2 NAP1L5 COLGALT2 ZNF701 HBP1 YDJC NSG1 LCMT2
Column: 7945884.f3.pdf-43-ENSG00000116729
Caption: Table S3: information for the RNA-seq of dBET57 in this study  Click here for additional data file

Genes (55): CERS5 HDAC9 LY6E LAPTM4B GPR68 SYNE3 FPGT-TNNI3K CRIP2 MICU1 TMEM86A PROSER1 PDE7B GAD1 RPS4X GMNN ELMOD2 CLPTM1 PRTG TTC7B NSG2 CRTC3 VCP ANKRD49 PPM1L SMARCD2 HBS1L ST8SIA2 TMED7-TICAM2 DROSHA TNPO1 TNFRSF1A IFNAR2 KDM3A USP44 KLHDC7B NRBP1 CCDC15 PRPF4 NIPAL3 ABHD11 CLK2 ARL15 GEN1 NEK2 SPEN FH NINL ZNF629 MCM8 ZNF326 TGM2 MED8 SNX9 ZNG1A ENAH
Column: 7945884.f3.pdf-44-ENSG00000148719
Caption: Table S3: information for the RNA-seq of dBET57 in this study  Click here for additional data file

Genes (53): CRTAC1 ZNF610 WDR12 GPATCH8 ERGIC1 CEBPZOS ST8SIA3 MYOZ3 ZNF282 IDH3A DYNLT3 DLX2 IQSEC3 ADORA1 HIF1AN METTL23 PARP8 CDC37 ATP6V0D1 CIB1 BRPF3 ZNF608 SLCO5A1 ABL1 GTF3C6 VPS37A CDC20 ADCY7 NHEJ1 KCNJ8 RER1 MAP3K12 TARDBP PPIA LMNA NFXL1 AOX1 ATP2B3 ADCK5 ENTR1 FGF2 IFIT2 MAST2 GRK6 HHAT AGPAT3 ZBTB1 TRIM62 ZSWIM6 CDC42EP4 CYP2S1 CAMK2D C11orf71
Column: 7945884.f3.pdf-45-ENSG00000008441
Caption: Table S3: information for the RNA-seq of dBET57 in this study  Click here for additional data file

Genes (53): CPLANE1 XYLT1 CCDC9B ECH1 DNAJC1 SCMH1 EBF4 ROR2 DAAM1 RFWD3 WDR5B TCP1 THOC5 MLST8 PLD6 RTL10 KAT2A RABGGTB IRX6 MMGT1 SH3GLB1 CHD7 CLN3 AMPD2 AKAP9 ARF6 CLVS2 KIF16B LGALS1 BTN3A3 OXLD1 LMO7 PLEKHG4B LAMC1 EDC4 RPS6KB2 CTCF SLC30A5 UBALD1 IGSF9 BNIP3L MASTL CD47 ARC GOLPH3 CTDSPL BACH1 TOR3A AIDA ZDHHC7 FOXK2 SLC25A16 AQP1
Column: 7945884.f3.pdf-46-ENSG00000087245
Caption: Table S3: information for the RNA-seq of dBET57 in this study  Click here for additional data file

Genes (50): NT5C1A MED21 ZNF43 GRAMD1B PAIP1 MFAP4 ARHGAP1 USP16 ADAMTS3 FOXRED1 PPM1B PTPRM SLC39A8 SSBP4 ARHGEF10L COIL PDE4DIP ARMCX1 NAA25 PAAF1 UBE2D1 CTR9 CDK18 MARCHF7 MSH2 ZFHX4 SCAMP4 APAF1 CPE THBS1 CBX8 EP300 SMARCA2 DUSP1 AKNAD1 PSME3IP1 SYN1 KIFBP GTSE1 WDR81 NAV2 SF3B6 AS3MT COG3 IFRD2 JPT2 EDC3 CDC23 CCM2 GDF6
Column: 7945884.f3.pdf-47-ENSG00000247137
Caption: Table S3: information for the RNA-seq of dBET57 in this study  Click here for additional data file

Genes (51): EXOC8 ZNF766 TMED3 HTR2B UBXN1 CALU MTERF3 PTPRU KSR1 CDC14B PSME3 C2orf69 CMKLR1 NDUFS2 ELMO2 SNX29 DEDD FGFR1OP2 ZNF714 GALT FAM217B TIAM1 TMEM65 DEPDC7 FAXDC2 YY1AP1 KPNB1 VRK1 SNX27 GEM PELO UBE2A NDFIP2 MYCBP2 ATP2C1 RPL6 PCDH9 LSM14A CEP162 POLD2 STRADA HSPA8 DBP RETSAT ZFX AP4B1 SMAD9 LRRC40 TROAP ABTB3 ZNF558
Column: 7945884.f3.pdf-48-ENSG00000153956
Caption: Table S3: information for the RNA-seq of dBET57 in this study  Click here for additional data file

Genes (54): USPL1 LRP4 RPS13 SEMA6A MFAP3 CEP78 GGA2 DISC1 HOXD4 COMMD3 SPTLC2 SECISBP2L KLHL13 MYO18B TRIM58 LRRC4C ATP6V0E1 OPRM1 MRPL42 NUDT10 WRN SMARCB1 BDKRB2 ELOVL1 CUTA TMEM8B SUMO3 NRG2 CCNF CDK15 RSPH3 TRIO SALL4 TFE3 RHOA B4GALT2 LPCAT1 TWF2 RIPK2 TOX4 SUN1 DMXL1 MDFI FFAR2 SYF2 FCF1 ZEB1 NANOS1 STRIP2 CCSER1 PRKCH MEGF11 PDLIM2 CDC50A
Column: 7945884.f3.pdf-49-ENSG00000242616; 7945884.f3.pdf-49-GNG10
Caption: Table S3: information for the RNA-seq of dBET57 in this study  Click here for additional data file

Genes (47): SULT1C4 FANCA ADCY1 TFB2M METTL9 GPAT3 ZNF48 EXOSC5 NFATC2IP PASK EPCAM PRDM10 H2BC4 TLCD4 FAM120B CABIN1 SORBS3 CCT7 MINDY1 DIXDC1 PDP2 SPAG9 TRAPPC1 GINS2 EPB41L2 SAFB CDK19 LRFN2 ARSA DNAJC2 FAM184B AKAP17A LGALS3 CPD LMBR1L PIP5K1A GAK CACNG8 XRCC6 SUSD6 CBX2 MRPS2 GNB1 RREB1 UTP18 PALS2 ZBTB47
Column: 7945884.f3.pdf-50-ENSG00000196535
Caption: Table S3: information for the RNA-seq of dBET57 in this study  Click here for additional data file

Genes (55): BAIAP2 B3GALNT1 ANKRD17 MOB1A FEZ2 RBMS2 ATP6V1A VPS13A USP13 CNTROB SH3GLB2 THG1L ZNF785 MBNL2 PRKAA2 TMEM167A FAM168B SEPTIN7 APTX STX10 CDK13 URB1 DTX3L PHOX2B EVI5L PSMD13 PEX19 UBE2W DCTN4 TMEM117 SLC35B4 RFX7 FHOD3 CDK11B MYCL GPAT4 PLPPR4 USP22 PMF1 GM2A MICALL1 SSR2 RPL22 RBM3 FYRD1 RAB11FIP3 NUP155 YBX1 PYCR3 PITPNM1 AAMDC DNAJC18 ACE TOMM34 TAGLN3
Column: 7945884.f3.pdf-51-ENSG00000132849
Caption: Table S3: information for the RNA-seq of dBET57 in this study  Click here for additional data file

Genes (52): KIFC3 PAPPA IGBP1 AKR7A2 TRIM5 HNRNPF IGSF3 MCFD2 CREG1 G6PC3 ZNF699 TBX20 ZNF492 HOOK3 BEX4 ZNF292 LOXL3 S1PR2 HTRA2 RARS1 FASN C21orf58 MRPS24 NBPF15 TMEM177 CLU TRIM2 ZXDB AMIGO1 FOSL1 DCLRE1B RNF168 ATF7 SDHA VTA1 CLSTN2 RPL11 DGLUCY EEPD1 MID1IP1 DNAJB2 CYP51A1 SNTA1 BMP4 HMGB1 MXD1 RELN ADAMTSL2 SHC2 SPTY2D1 XPC SF3B5
Column: 7945884.f3.pdf-52-ENSG00000105948
Caption: Table S3: information for the RNA-seq of dBET57 in this study  Click here for additional data file

Paper: PMC9691391 (part 1 of 4)
